Paper: PMC5661247
Source: Rummagene, which extracts columns of genes from supplementary tables. Genes are given as human symbols even where the study used another organism, and not in the table's order.

Column: JCMM-21-2852-s002.docx-4-geneName
Caption: of Kunming Medical University. The medical records of the patients were listed in Table **S1**  Table S1 The clinicopathologic data of LAC patients. Table S2 The correlation of miR‐30e expression with clinicopathologic characteristics of LAC patients shown by TCGA. Table S3 Univariate and multivariate analyses of factors associated with overall survival. Table S4 Univariate and multivariate analyses of factors associated with cumulative recurrence. Table S5 The predicted target genes of miR‐30e in cancer tissues  Click here for additional data file
Genes (151): METAP2 UBE2I CSNK1A1 PIP4K2B SHOC2 CPEB2 SLC6A9 TMEM87A FBXO45 NEDD4 JAK1 ASCC3 PTP4A1 PHTF2 STK39 GRB10 REEP3 SCAMP1 ERLIN1 EXTL2 RAP1B RHEBL1 ELOVL5 SMARCD2 NEFL PGM2L1 CRACD PER2 KPNA6 ATP2A2 CPEB4 JARID2 SOCS3 GSKIP CCDC6 DHX40 CBX3 PPP3R1 TENT4B ADAM19 TUSC3 NR4A2 ZBTB7A STIM2 SH3PXD2A PON2 CHD1 TAOK1 ZDHHC17 ELL WDR82 PSMD7 VAMP3 AP2A1 PTPN13 SEMA3A CAMK2D AHNAK SH3RF1 ARID5B PAWR PIP4K2A UBE2J1 RAP2B HSPA5 GARRE1 IRF2BP2 AGO1 SEC23A FAM91A1 DLG5 NDEL1 BECN1 YWHAZ MTDH MYH10 CFL2 AMOTL2 SLC38A2 UBE3C SATB2 RTN4R TDG RBM12 PCDH10 RAB23 GNPDA1 ADAM9 MAP4K4 ABL1 JDP2 NFIB PPP1R12A RARG GFPT2 KLF10 ARL15 LMBR1L MAP3K5 ZFAND5 MAML1 RNF122 TMCC1 RAB11A TANK MAP3K12 SLC4A7 PICALM HERC2 ZCCHC14 C12orf76 CAPZA1 B4GALT6 JOSD1 DDIT4 CCDC43 GNAI2 VCF1 PRPF40A FNDC3A CALU KRAS RAD23B EAF1 LRCH2 FHIP2A RHOB QKI DCP1A TBC1D10B SOX4 RASA1 YPEL5 GMEB2 AFF4 SEC24A PRDM1 WDR44 RAP2C MYO5A GLCE UBE2V2 VAPA GALNT7 LMBR1 KLHL20 MYBL2 ITSN1 GALNT1 ELL2 DPY19L1
